Paper: PMC11007246
Gene lists read by software from the paper's tables and supplementary files (Rummagene). Names were converted to human gene symbols, whatever the organism studied; row order is not kept.

Column: 2432-261X-8-0155.nxml-Table_1-Kyphosis_apex
Genes (5): C3, C4A, C5, C6, C7
